Gene lists read by software from the paper's tables and supplementary files (Rummagene). Names were converted to human gene symbols, whatever the organism studied; row order is not kept.

Genes (5): KIT MME CA9 SDHB SDHA
Column: 13000_2024_Article_1561.nxml-Table_1-Antibodies

Paper: PMC11462985
